Paper: PMC12667478 (part 1 of 3)
Gene lists read by software from the paper's tables and supplementary files (Rummagene). Names were converted to human gene symbols, whatever the organism studied; row order is not kept.

Column: ADVS-12-e09344-s002.xlsx-B_SOEs_peaks-Nearest_Ensembl
Genes (1251): A4GALT ABCA1 ABCC1 ABCC2 ABHD17C ABHD2 ABI1 ABRA ABTB2 ACAP2 ACKR3 ACP7 ACSL3 ACTL6A ACTL7B ACTRT1 ACVR1 ACVR2A ADAM23 ADCY8 ADGRG7 ADGRL1 ADH7 ADRA1D ADRA2B AEBP2 AFF2 AGA AGL AGR2 AGR3 AGTR2 AHCY AIM2 AKAP1 AKAP7 AKR1B10 AKR1B15 AKR1C1 AKR1C2 AKR1C3 AKR1E2 ALDH1A1 ALDH1L2 ALDH8A1 ALG10B ALK ALPK2 AMHR2 AMN1 ANGPT1 ANKK1 ANKRD29 ANKRD30BL ANKRD46 ANKRD7 ANXA1 ANXA10 AOAH AP1B1 AP1S1 AP1S3 AP3D1 AP3M2 APLP2 APOBEC3H APOL1 APP APPL2 AQP9 ARHGAP20 ARHGAP21 ARHGAP6 ARHGAP8 ARHGEF26 ARHGEF33 ARHGEF4 ARL14 ARL17A ARL4A ARL6IP6 ARMC5 ARRDC4 ARSF ARSJ ASB12 ATF7IP ATF7IP2 ATG4D ATG5 ATL2 ATP11B ATP13A5 ATP1A1 ATP1B3 ATP5MC3 ATP6V1E1 ATP6V1G3 ATP8B1 ATRN AVPI1 B3GNT2 B4GALNT2 BAG3 BAIAP2L1 BANK1 BCAS1 BCHE BCKDHB BCL10 BCL11B BCL2L10 BCL6 BDH1 BEX3 BHLHE41 BHMT BICD2 BICDL1 BIRC3 BMAL1 BMP10 BMP6 BMPER BNC1 BPGM BST1 BTC BTG3 C10orf67 C11orf87 C12orf71 C1D C1QTNF3 C1orf226 C2CD4A C2CD5 C2orf42 C4orf54 C5orf46 C6orf141 C6orf58 C9orf57 CA6 CA8 CACHD1 CAMK1G CAPN13 CAPNS2 CAPRIN1 CASK CASQ2 CASZ1 CAV2 CAVIN1 CAVIN4 CBLB CBLC CBX4 CCDC182 CCDC185 CCDC190 CCDC34 CCDC54 CCDC68 CCDC71L CCDC80 CCDC91 CD2 CD24 CD27 CD300H CD34 CD46 CD86 CD9 CD99L2 CDC14B CDC14C CDC50B CDCA7 CDCP1 CDH11 CDH18 CDH2 CDH9 CDK17 CDKAL1 CDKN2AIP CDYL CEBPD CEMIP CENPW CEP120 CEP97 CERS6 CFAP144 CFAP20DC CFL2 CHAC2 CHD6 CHIT1 CHMP4C CHODL CHP2 CHRM3 CHST2 CIROZ CITED4 CLDN1 CLDN16 CLDN3 CLDN4 CLDND1 CLEC2B CLINT1 CLNK CLSTN1 CLXN CMAS CMBL CMPK1 CMTR1 CNBP CNGA2 CNKSR2 CNOT1 CNOT2 CNOT4 COBLL1 COL7A1 COQ2 COX6C COX7A2L CP CPHXL CPN2 CPSF4L CRADD CRB2 CREB1 CREBL2 CREG2 CRHR2 CRISPLD1 CRKL CSNK1G3 CST7 CST9 CSTA CSTB CTBP2 CTHRC1 CTSC CTSV CUL2 CUX1 CXCR5 CYP24A1 CYP3A43 CYRIB DAB1 DACT2 DAPL1 DCHS2 DCLK3 DCN DCTD DCUN1D1 DDR1 DDX10 DDX18 DDX47 DEFB126 DEGS1 DENND10 DENND1B DENND4A DGKH DHX8 DIPK2A DIRAS2 DKK1 DLG1 DLX2 DLX5 DLX6 DMP1 DNAH5 DNAJB11 DNAJB6 DNAJC5B DOCK1 DOLPP1 DPT DRGX DSC1 DSC3 DSG1 DSG2 DSG3 DSP DTD2 DTNB DTNBP1 DTX2 DUSP19 E2F8 ECE1 ECHDC3 EDAR EDN1 EEF2 EFHC1 EFNB2 EFR3A EGFR EGLN3 EGR1 EGR2 EHF EIF2B2 EIF4A2 EIF4B ELF3 ELOVL6 EMC2 ENKUR ENTHD1 ENTPD3 ENTPD7 EPHB3 ERMP1 ERVFRD-1 ERVW-1 ETAA1 ETV1 ETV3 EXOC6 EXOC6B EXPH5 EYA2 EZH2 F2RL1 FA2H FAABTP FABP12 FABP4 FABP7 FADS6 FAM110C FAM117B FAM161A FAM209B FAM216B FAM219B FAM241A FAM25G FAM32A FAM3C FAM43A FAM76B FAM9B FAR1 FAT1 FAT2 FAT4 FBN2 FBXO11 FBXO32 FBXW4 FEM1B FER1L6 FERMT1 FETUB FGD2 FGF21 FGFR2 FHDC1 FJX1 FMO1 FNDC3B FOLH1 FOSL2 FOXB1 FOXE1 FOXI3 FOXK1 FOXK2 FOXN2 FOXN3 FOXO1 FOXQ1 FRMD6 FSCN1 FST FUNDC1 FZD1 FZD7 GABRE GABRR1 GALNT5 GBA3 GCLC GCLM GCM1 GCNT1 GCNT2 GCNT3 GEM GFM1 GGCT GHSR GINS3 GJA1 GJA3 GJB4 GLDN GMNC GNA12 GNA13 GNAT3 GNB4 GNE GNRHR GPC1 GPI GPNMB GPR149 GPR33 GPR37L1 GPR6 GPR85 GPRC5A GRB10 GRHL1 GRHL2 GRHL3 GRIP1 GRK7 GSTA1 GSTA2 GSTA3 GSTM5 GTF2H5 GTF2IRD2 GZMH H1-4 H2BC11 H2BW2 H4C11 H4C8 HABP2 HACL2 HAPSTR1 HAS2 HCAR3 HDHD3 HECA HECTD1 HHAT HHIPL2 HIBADH HILPDA HK2 HMOX1 HOPX HOXA1 HOXA9 HOXB1 HOXD12 HPF1 HROB HS6ST1 HSBP1 HSD3B1 HSF2 HSPA13 HSPB1 HSPH1 HTR2A HTR3E IDS IER5L IGF2BP3 IGFBP3 IGFBPL1 IGFL1 IGFL3 IGFL4 IGLL5 IL18 IL1A IL1B IL20RA IL22RA1 IL38 IL6R ILDR1 IMPA2 INHBB INO80C IPO7 IPO8 IPPK IRAK1 IRF2BP2 IRF6 IRS4 IRX5 IRX6 IST1 ITGA2 ITGA6 ITGAV ITIH6 ITPKB ITPRID2 IYD IZUMO2 JARID2 JPH1 JUN JUP KAT14 KCMF1 KCNA5 KCNE4 KCNF1 KCNG1 KCNJ11 KCNJ16 KCNJ2 KCNK1 KCNQ5 KCNU1 KCTD13 KDM4C KEAP1 KIF13A KIF14 KIF4B KLF13 KLF15 KLF4 KLF5 KLF8 KLHL13 KLHL29 KLHL38 KLK5 KPNA7 KRAS KRR1 KRT12 KRT14 KRT16 KRT20 KRT3 KRT33A KRT5 KRT6A KRT6B KRT71 KRT74 KRT78 KRT8 KRT80 KRT84 KRTAP29-1 KRTAP9-1 KYNU L3MBTL1 LAMB1 LAPTM4A LARS2 LAX1 LBR LCE5A LCORL LEP LETMD1 LGALS7B LHFPL7 LHX8 LIMA1 LIMK1 LIPC LIPH LIPT2 LMAN1 LMO3 LMTK2 LMX1A LNPK LOC124906010 LRATD1 LRIG3 LRP12 LRRC1 LRRC37A3 LRRC8D LRRN3 LSM8 LUM LUZP2 LY6D LY9 LY96 LYPD3 LYPD6B LYZL1 MAF MAFB MAFK MAGEB16 MAGEF1 MAGI3 MAL2 MAOA MAP1LC3C MAP2K2 MAP3K21 MARCHF1 MARK1 MARK3 MARS2 MB21D2 MBD2 MBOAT1 MBOAT2 MCEE MCHR1 MCHR2 MCTP2 MCU MECOM MED13 MED21 MELK MESP2 METAP1 METAP2 METTL18 METTL27 METTL4 MEX3B MFSD2A MGME1 MGST2 MICALL1 MKRN1 MMP12 MMP16 MMP7 MMP9 MMUT MN1 MOB1A MPP7 MRPL48 MRPS18A MRPS33 MRTFA MSGN1 MSRB1 MTCL1 MTDH MTERF1 MUC20 MYCBP2 MYL10 MYL12B MYLIP MYMX MYO1D MYO3B MYOZ2 MYRFL NAALADL2 NAB1 NABP1 NACA2 NAGK NAMPT NANOS3 NCALD NCOA3 NCOR2 NDRG1 NDRG4 NDUFB4 NDUFV2 NECTIN1 NECTIN4 NEDD4 NEDD4L NEFL NEK10 NEUROD1 NEUROG1 NFE2L1 NFE2L2 NFE2L3 NHSL3 NIPAL2 NKAIN1 NKX1-2 NMBR NMD3 NMU NOBOX NOTCH3 NOVA1 NOX1 NPIPB11 NPIPB6 NR0B1 NR1I3 NRBF2 NRIP1 NRN1 NRROS NSUN4 NSUN7 NT5DC1 NTRK2 NUDCD1 NXPH1 OCIAD2 ODF1 OPA1 OPRK1 OR13H1 OR4F21 OR4F29 OR9Q1 OSBPL3 OSTF1 OTOL1 OTULIN P2RY1 P3H2 P3H4 PABPC1 PABPC4 PACSIN3 PAK1 PAMR1 PAPOLG PARP14 PAWR PCDH11Y PCDH19 PCDH7 PCED1B PCLO PDGFRA PDHX PDK1 PDLIM3 PDP1 PEDS1 PER2 PERP PEX10 PFDN4 PGAP1 PGBD5 PGD PGLYRP3 PGPEP1L PHACTR4 PHF13 PHGDH PHLDA1 PI15 PIK3C3 PIK3R1 PIP5K1A PJA1 PKIA PKM PKP1 PKP2 PLA2G4A PLA2R1 PLAAT2 PLAAT5 PLAT PLB1 PLCB4 PLEKHA1 PLEKHA5 PLEKHG6 PLG PLSCR2 PLXNA1 PLXNC1 PMAIP1 PMCH PMVK PNMA8A PNN PNPLA1 PNPT1 POF1B POLD3 POLI POLQ POMC POMZP3 PPIAL4G PPM1H PPP1R14C PPP1R27 PPP1R2C PPP1R36 PPP1R3A PPP2R3A PPP4R3A PRAG1 PRDM1 PRDM2 PRDX1 PRDX5 PREP PRL PROM2 PRPSAP1 PRPSAP2 PRR15 PRRC2C PRRG4 PRSS12 PSAT1 PSD3 PSG2 PSG5 PSMB7 PSPH PTBP3 PTCHD4 PTGER4 PTGFRN PTGS2 PTHLH PTMA PTP4A1 PTPDC1 PTPN1 PTPN14 PTPRK PTPRS PTPRZ1 PUM1 PUM2 PXDC1 PYDC2 PYGB RAB18 RAB31 RAB3GAP2 RAB40A RAB40B RAC1 RAC2 RAD23B RAD51AP2 RAI14 RANBP3L RAP1B RAP2B RAPGEF4 RASD2 RASL11B RASSF10 RASSF6 RASSF9 RB1CC1 RBFOX2 RBM43 RBMS1 RBX1 RCC2 RDH16 RDX RERGL RFPL4B RGPD6 RGS1 RGS2 RHBDD2 RHBDL2 RHCG RHOB RHOV RIN2 RIOK1 RIPK2 RIPK4 RND3 RNF144B RNF152 RNF217 RNH1 RPE65 RPL22L1 RPL38 RPRM RPTN RREB1 RRM2 RTP4 RUNX1 RUNX2 RXFP2 S100A11 S100A2 S100A6 S100A7 S100B S1PR5 SACK1B SACK1F SAMD9 SASH1 SBDS SC5D SCG2 SCNN1B SDC1 SDHAF3 SDHD SDK1 SDR9C7 SEC63 SELENOP SEM1 SEMA3C SEMA4B SEMA4F SERP1 SERPINB11 SERPINB12 SERPINB13 SERPINB3 SERPINB5 SERPINB7 SESN3 SETD7 SETX SGPL1 SH3BGRL SH3BP4 SH3GL3 SH3RF1 SH3RF2 SH3RF3 SHH SHOC1 SHOX2 SIPA1L2 SIRPB2 SIX1 SIX2 SKA1 SLAIN2 SLAMF7 SLC10A6 SLC15A1 SLC16A7 SLC20A2 SLC22A16 SLC22A23 SLC22A25 SLC25A10 SLC25A28 SLC25A52 SLC26A7 SLC28A3 SLC2A12 SLC30A10 SLC34A1 SLC35A3 SLC35B4 SLC35D1 SLC35F5 SLC35G1 SLC35G2 SLC36A4 SLC38A1 SLC38A11 SLC38A4 SLC39A10 SLC4A3 SLC9A1 SLC9A2 SLC9A4 SLC9A9 SLITRK6 SLTM SMARCA4 SMCO1 SMG9 SMKR1 SMO SMOX SMS SMURF1 SNAI2 SNN SNTB1 SNTN SNX19 SNX27 SNX6 SOD1 SORL1 SOST SOSTDC1 SOWAHB SOWAHC SOX13 SOX2 SOX4 SP3 SPAG17 SPATA19 SPINDOC SPMIP3 SPO11 SPOCK3 SPP2 SPPL2A SPRED2 SPRR1B SPRR2D SPRR2E SPRR2F SPRR4 SPTSSA SPTSSB SQOR SRRM3 SSBP2 SSPN SSR1 SSUH2 SSX2IP ST18 ST8SIA1 STK38L STMN2 STN1 STOM STRA8 STRIT1 STRN4 SULF2 SUSD4 SVIL SYDE1 SYDE2 SYK SYNC SYPL1 SYT10 SYT14 SYT2 TAC1 TACSTD2 TAF1 TAF1B TANC1 TANK TBC1D1 TBC1D13 TBC1D9 TBC1D9B TBL1X TBL1XR1 TBX15 TBX3 TBX4 TCP11 TCP11L2 TEAD4 TERF1 TESPA1 TET1 TET2 TEX101 TEX13B TEX48 TFAP2B TFAP2C TFDP2 TFEC TFG TFRC TGFA TGIF1 THBS1 THBS2 THEM5 THEMIS THSD4 TICRR TIMCC TINCR TIPARP TLCD3A TLK2 TLR5 TM4SF1 TM4SF18 TM4SF20 TMC3 TMED9 TMEM106B TMEM108 TMEM135 TMEM14A TMEM154 TMEM17 TMEM38B TMEM45B TMEM61 TMPRSS11A TMPRSS11E TMPRSS11F TMTC1 TMTC2 TMTC3 TMX3 TNFRSF11B TNFSF10 TNFSF18 TNIK TNK2 TNNT2 TNS4 TP63 TPBG TPD52 TPD52L1 TPM1 TPRG1 TRA2B TRHR TRIB1 TRIB2 TRIM25 TRIM29 TRIM42 TRIM56 TRIML1 TRMO TRPC6 TRPS1 TRPV3 TRPV4 TRUB1 TSC22D2 TSHZ2 TSPAN2 TUBA3E TULP4 TUT7 TWF1 TXN TXNDC2 TXNDC8 TYR UAP1L1 UBE2G1 UBE2H UBE2L5 UBE2Q2 UBQLN2 UCN3 UGCG UNC5B UPK1B USH2A USP25 USP46 UTP25 VGLL4 VHLL VMA22 VPS37C VPS4B VSIG1 VWC2 VWDE WDFY2 WDR11 WDR91 WNK1 WNT16 WNT7B XDH XPO1 XPR1 XYLT1 XYLT2 YEATS2 YPEL5 YTHDC1 YWHAG YWHAZ ZAP70 ZBED1 ZBTB43 ZBTB7B ZC3H15 ZC3HC1 ZCCHC8 ZDHHC19 ZFAND5 ZFP64 ZFP90 ZHX2 ZMAT3 ZNF132 ZNF148 ZNF185 ZNF212 ZNF322 ZNF326 ZNF33B ZNF396 ZNF469 ZNF474 ZNF488 ZNF621 ZNF639 ZNF644 ZNF648 ZNF658 ZNF678 ZNF688 ZNF706 ZNF710 ZNF770 ZNF79 ZNRF4 ZP4 ZSWIM2

Column: ADVS-12-e09344-s002.xlsx-B_SOEs_peaks-Gene_Name
Genes (1252): A4GALT ABCA1 ABCC1 ABCC2 ABHD17C ABHD2 ABI1 ABRA ABTB2 ACAP2 ACKR3 ACP7 ACSL3 ACTL6A ACTL7B ACTRT1 ACVR1 ACVR2A ADAM23 ADCY8 ADGRG7 ADGRL1 ADH7 ADRA1D ADRA2B AEBP2 AFF2 AGA AGL AGR2 AGR3 AGTR2 AHCY AIM2 AKAP1 AKAP7 AKR1B10 AKR1B15 AKR1C1 AKR1C2 AKR1C3 AKR1E2 ALDH1A1 ALDH1L2 ALDH8A1 ALG10B ALK ALPK2 AMHR2 AMN1 ANGPT1 ANKK1 ANKRD29 ANKRD30BL ANKRD46 ANKRD7 ANXA1 ANXA10 AOAH AP1B1 AP1S1 AP1S3 AP3D1 AP3M2 APLP2 APOBEC3H APOL1 APP APPL2 AQP9 ARHGAP20 ARHGAP21 ARHGAP6 ARHGAP8 ARHGEF26 ARHGEF33 ARHGEF4 ARL14 ARL17A ARL4A ARL6IP6 ARMC5 ARRDC4 ARSF ARSJ ASB12 ATF7IP ATF7IP2 ATG4D ATG5 ATL2 ATP11B ATP13A5 ATP1A1 ATP1B3 ATP5MC3 ATP6V1E1 ATP6V1G3 ATP8B1 ATRN AVPI1 B3GNT2 B4GALNT2 BAG3 BAIAP2L1 BANK1 BCAS1 BCHE BCKDHB BCL10 BCL11B BCL2L10 BCL6 BDH1 BEX3 BHLHE41 BHMT BICD2 BICDL1 BIRC3 BMAL1 BMP10 BMP6 BMPER BNC1 BPGM BST1 BTC BTG3 C10orf67 C11orf87 C12orf71 C1D C1QTNF3 C1orf226 C2CD4A C2CD5 C2orf42 C4orf54 C5orf46 C6orf141 C6orf58 C9orf57 CA6 CA8 CACHD1 CAMK1G CAPN13 CAPNS2 CAPRIN1 CASK CASQ2 CASZ1 CAV2 CAVIN1 CAVIN4 CBLB CBLC CBX4 CCDC182 CCDC185 CCDC190 CCDC34 CCDC54 CCDC68 CCDC71L CCDC80 CCDC91 CD2 CD24 CD27 CD300H CD34 CD46 CD86 CD9 CD99L2 CDC14B CDC14C CDC50B CDCA7 CDCP1 CDH11 CDH18 CDH2 CDH9 CDK17 CDKAL1 CDKN2AIP CDYL CEBPD CEMIP CENPW CEP120 CEP97 CERS6 CFAP144 CFAP20DC CFL2 CHAC2 CHD6 CHIT1 CHMP4C CHODL CHP2 CHRM3 CHST2 CIROZ CITED4 CLDN1 CLDN16 CLDN3 CLDN4 CLDND1 CLEC2B CLINT1 CLNK CLSTN1 CLXN CMAS CMBL CMPK1 CMTR1 CNBP CNGA2 CNKSR2 CNOT1 CNOT2 CNOT4 COBLL1 COL7A1 COQ2 COX6C COX7A2L CP CPHXL CPN2 CPSF4L CRADD CRB2 CREB1 CREBL2 CREG2 CRHR2 CRISPLD1 CRKL CSNK1G3 CST7 CST9 CSTA CSTB CTBP2 CTHRC1 CTSC CTSV CUL2 CUX1 CXCR5 CYP24A1 CYP3A43 CYRIB DAB1 DACT2 DAPL1 DCHS2 DCLK3 DCN DCTD DCUN1D1 DDR1 DDX10 DDX18 DDX47 DEFB126 DEGS1 DENND10 DENND1B DENND4A DGKH DHX8 DIPK2A DIRAS2 DKK1 DLG1 DLX2 DLX5 DLX6 DMP1 DNAH5 DNAJB11 DNAJB6 DNAJC5B DOCK1 DOLPP1 DPT DRGX DSC1 DSC3 DSG1 DSG2 DSG3 DSP DTD2 DTNB DTNBP1 DTX2 DUSP19 E2F8 ECE1 ECHDC3 EDAR EDN1 EEF2 EFHC1 EFNB2 EFR3A EGFR EGLN3 EGR1 EGR2 EHF EIF2B2 EIF4A2 EIF4B ELF3 ELOVL6 EMC2 ENKUR ENTHD1 ENTPD3 ENTPD7 EPHB3 ERMP1 ERVFRD-1 ERVW-1 ETAA1 ETV1 ETV3 EXOC6 EXOC6B EXPH5 EYA2 EZH2 F2RL1 FA2H FAABTP FABP12 FABP4 FABP7 FADS6 FAM110C FAM117B FAM161A FAM209B FAM216B FAM219B FAM241A FAM25G FAM32A FAM3C FAM43A FAM76B FAM9B FAR1 FAT1 FAT2 FAT4 FBN2 FBXO11 FBXO32 FBXW4 FEM1B FER1L6 FERMT1 FETUB FGD2 FGF21 FGFR2 FHDC1 FJX1 FMO1 FNDC3B FOLH1 FOSL2 FOXB1 FOXE1 FOXI3 FOXK1 FOXK2 FOXN2 FOXN3 FOXO1 FOXQ1 FRMD6 FSCN1 FST FUNDC1 FZD1 FZD7 GABRE GABRR1 GALNT5 GBA3 GCLC GCLM GCM1 GCNT1 GCNT2 GCNT3 GEM GFM1 GGCT GHSR GINS3 GJA1 GJA3 GJB4 GLDN GMNC GNA12 GNA13 GNAT3 GNB4 GNE GNRHR GPC1 GPI GPNMB GPR149 GPR33 GPR37L1 GPR6 GPR85 GPRC5A GRB10 GRHL1 GRHL2 GRHL3 GRIP1 GRK7 GSTA1 GSTA2 GSTA3 GSTM5 GTF2H5 GTF2IRD2 GZMH H1-4 H2BC11 H2BW2 H4C11 H4C8 HABP2 HACL2 HAPSTR1 HAS2 HCAR3 HDHD3 HECA HECTD1 HHAT HHIPL2 HIBADH HILPDA HK2 HMOX1 HOPX HOXA1 HOXA9 HOXB1 HOXD12 HPF1 HROB HS6ST1 HSBP1 HSD3B1 HSF2 HSPA13 HSPB1 HSPH1 HTR2A HTR3E IDS IER5L IGF2BP3 IGFBP3 IGFBPL1 IGFL1 IGFL3 IGFL4 IGLL5 IL18 IL1A IL1B IL20RA IL22RA1 IL38 IL6R ILDR1 IMPA2 INHBB INO80C IPO7 IPO8 IPPK IRAK1 IRF2BP2 IRF6 IRS4 IRX5 IRX6 IST1 ITGA2 ITGA6 ITGAV ITIH6 ITPKB ITPRID2 IYD IZUMO2 JARID2 JPH1 JUN JUP KAT14 KCMF1 KCNA5 KCNE4 KCNF1 KCNG1 KCNJ11 KCNJ16 KCNJ2 KCNK1 KCNQ5 KCNU1 KCTD13 KDM4C KEAP1 KIF13A KIF14 KIF4B KLF13 KLF15 KLF4 KLF5 KLF8 KLHL13 KLHL29 KLHL38 KLK5 KPNA7 KRAS KRR1 KRT12 KRT14 KRT16 KRT20 KRT3 KRT33A KRT5 KRT6A KRT6B KRT71 KRT74 KRT78 KRT8 KRT80 KRT84 KRTAP29-1 KRTAP9-1 KYNU L3MBTL1 LAMB1 LAPTM4A LARS2 LAX1 LBR LCE5A LCORL LEP LETMD1 LGALS7B LHFPL7 LHX8 LIMA1 LIMK1 LIPC LIPH LIPT2 LMAN1 LMO3 LMTK2 LMX1A LNPK LRATD1 LRIG3 LRP12 LRRC1 LRRC37A3 LRRC8D LRRN3 LSM8 LUM LUZP2 LY6D LY9 LY96 LYPD3 LYPD6B LYZL1 MAF MAFB MAFK MAGEB16 MAGEF1 MAGI3 MAL2 MAOA MAP1LC3C MAP2K2 MAP3K21 MARK1 MARK3 MARS2 MB21D2 MBD2 MBOAT1 MBOAT2 MCEE MCHR1 MCHR2 MCTP2 MCU MECOM MED13 MED21 MELK MESP2 METAP1 METAP2 METTL18 METTL27 METTL4 MEX3B MFSD2A MGME1 MGST2 MICALL1 MKRN1 MMP12 MMP16 MMP7 MMP9 MMUT MN1 MOB1A MPP7 MRPL48 MRPS18A MRPS33 MRTFA MSGN1 MSRB1 MTCL1 MTDH MTERF1 MUC20 MYCBP2 MYL10 MYL12B MYLIP MYMX MYO1D MYO3B MYOCOS MYOZ2 MYRFL NAALADL2 NAB1 NABP1 NACA2 NAGK NAMPT NANOS3 NCALD NCOA3 NCOR2 NDRG1 NDRG4 NDUFB4 NDUFV2 NECTIN1 NECTIN4 NEDD4 NEDD4L NEFL NEK10 NEUROD1 NEUROG1 NFE2L1 NFE2L2 NFE2L3 NHSL3 NIPAL2 NKAIN1 NKX1-2 NMBR NMD3 NMU NOBOX NOTCH3 NOVA1 NOX1 NPBWR1 NPIPB11 NPIPB6 NR0B1 NR1I3 NRBF2 NRIP1 NRN1 NRROS NSUN4 NSUN7 NT5DC1 NTRK2 NUDCD1 NXPH1 OCIAD2 ODF1 OPA1 OPRK1 OR13H1 OR4F21 OR4F29 OR9Q1 OSBPL3 OSTF1 OTOL1 OTULIN P2RY1 P3H2 P3H4 PABPC1 PABPC4 PACSIN3 PAK1 PAMR1 PAPOLG PARP14 PAWR PCDH11Y PCDH19 PCDH7 PCED1B PCLO PDGFRA PDHX PDK1 PDLIM3 PDP1 PEDS1 PER2 PERP PEX10 PFDN4 PGAP1 PGBD5 PGD PGLYRP3 PGPEP1L PHACTR4 PHF13 PHGDH PHLDA1 PI15 PIK3C3 PIK3R1 PIP5K1A PJA1 PKIA PKM PKP1 PKP2 PLA2G4A PLA2R1 PLAAT2 PLAAT5 PLAT PLB1 PLCB4 PLEKHA1 PLEKHA5 PLEKHG6 PLG PLSCR2 PLXNA1 PLXNC1 PMAIP1 PMCH PMVK PNMA8A PNN PNPLA1 PNPT1 POF1B POLD3 POLI POLQ POMC POMZP3 PPIAL4G PPM1H PPP1R14C PPP1R27 PPP1R2C PPP1R36 PPP1R3A PPP2R3A PPP4R3A PRAG1 PRDM1 PRDM2 PRDX1 PRDX5 PREP PRL PROM2 PRPSAP1 PRPSAP2 PRR15 PRRC2C PRRG4 PRSS12 PSAT1 PSD3 PSG2 PSG5 PSMB7 PSPH PTBP3 PTCHD4 PTGER4 PTGFRN PTGS2 PTHLH PTMA PTP4A1 PTPDC1 PTPN1 PTPN14 PTPRK PTPRS PTPRZ1 PUM1 PUM2 PXDC1 PYDC2 PYGB RAB18 RAB31 RAB3GAP2 RAB40A RAB40B RAC1 RAC2 RAD23B RAD51AP2 RAI14 RANBP3L RAP1B RAP2B RAPGEF4 RASD2 RASL11B RASSF10 RASSF6 RASSF9 RB1CC1 RBFOX2 RBM43 RBMS1 RBX1 RCC2 RDH16 RDX RERGL RFPL4B RGPD6 RGS1 RGS2 RHBDD2 RHBDL2 RHCG RHOB RHOV RIN2 RIOK1 RIPK2 RIPK4 RND3 RNF144B RNF152 RNF217 RNH1 RPE65 RPL22L1 RPL38 RPRM RPTN RREB1 RRM2 RTP4 RUNX1 RUNX2 RXFP2 S100A11 S100A2 S100A6 S100A7 S100B S1PR5 SACK1B SACK1F SAMD9 SASH1 SBDS SC5D SCG2 SCNN1B SDC1 SDHAF3 SDHD SDK1 SDR9C7 SEC63 SELENOP SEM1 SEMA3C SEMA4B SEMA4F SERP1 SERPINB11 SERPINB12 SERPINB13 SERPINB3 SERPINB5 SERPINB7 SESN3 SETD7 SETX SGPL1 SH3BGRL SH3BP4 SH3GL3 SH3RF1 SH3RF2 SH3RF3 SHH SHOC1 SHOX2 SIPA1L2 SIRPB2 SIX1 SIX2 SKA1 SLAIN2 SLAMF7 SLC10A6 SLC15A1 SLC16A7 SLC20A2 SLC22A16 SLC22A23 SLC22A25 SLC25A10 SLC25A28 SLC25A52 SLC26A7 SLC28A3 SLC2A12 SLC30A10 SLC34A1 SLC35A3 SLC35B4 SLC35D1 SLC35F5 SLC35G1 SLC35G2 SLC36A4 SLC38A1 SLC38A11 SLC38A4 SLC39A10 SLC4A3 SLC9A1 SLC9A2 SLC9A4 SLC9A9 SLITRK6 SLTM SMARCA4 SMCO1 SMG9 SMKR1 SMO SMOX SMS SMURF1 SNAI2 SNN SNTB1 SNTN SNX19 SNX27 SNX6 SOD1 SORL1 SOST SOSTDC1 SOWAHB SOWAHC SOX13 SOX2 SOX4 SP3 SPAG17 SPATA19 SPINDOC SPMIP3 SPO11 SPOCK3 SPP2 SPPL2A SPRED2 SPRR1B SPRR2D SPRR2E SPRR2F SPRR4 SPTSSA SPTSSB SQOR SRRM3 SSBP2 SSPN SSR1 SSUH2 SSX2IP ST18 ST8SIA1 STK38L STMN2 STN1 STOM STRA8 STRIT1 STRN4 SULF2 SUSD4 SVIL SYDE1 SYDE2 SYK SYNC SYPL1 SYT10 SYT14 SYT2 TAC1 TACSTD2 TAF1 TAF1B TANC1 TANK TBC1D1 TBC1D13 TBC1D7 TBC1D9 TBC1D9B TBL1X TBL1XR1 TBX15 TBX3 TBX4 TCP11 TCP11L2 TEAD4 TERF1 TESPA1 TET1 TET2 TEX101 TEX13B TEX48 TFAP2B TFAP2C TFDP2 TFEC TFG TFRC TGFA TGIF1 THBS1 THBS2 THEM5 THEMIS THSD4 TICRR TIMCC TINCR TIPARP TLCD3A TLK2 TLR5 TM4SF1 TM4SF18 TM4SF20 TMC3 TMED9 TMEM106B TMEM108 TMEM135 TMEM14A TMEM154 TMEM17 TMEM38B TMEM45B TMEM61 TMPRSS11A TMPRSS11E TMPRSS11F TMTC1 TMTC2 TMTC3 TMX3 TNFRSF11B TNFSF10 TNFSF18 TNIK TNK2 TNNT2 TNS4 TP63 TPBG TPD52 TPD52L1 TPM1 TPRG1 TRA2B TRHR TRIB1 TRIB2 TRIM25 TRIM29 TRIM42 TRIM56 TRIML1 TRMO TRPC6 TRPS1 TRPV3 TRPV4 TRUB1 TSC22D2 TSHZ2 TSPAN2 TUBA3E TULP4 TUT7 TWF1 TXN TXNDC2 TXNDC8 TYR UAP1L1 UBE2G1 UBE2H UBE2L5 UBE2Q2 UBQLN2 UCN3 UGCG UNC5B UPK1B USH2A USP25 USP46 UTP25 VGLL4 VHLL VMA22 VPS37C VPS4B VSIG1 VWC2 VWDE WDFY2 WDR11 WDR91 WNK1 WNT16 WNT7B XDH XPO1 XPR1 XYLT1 XYLT2 YEATS2 YPEL5 YTHDC1 YWHAG YWHAZ ZAP70 ZBED1 ZBTB43 ZBTB7B ZC3H15 ZC3HC1 ZCCHC8 ZDHHC19 ZFAND5 ZFP64 ZFP90 ZHX2 ZMAT3 ZNF132 ZNF148 ZNF185 ZNF212 ZNF322 ZNF326 ZNF33B ZNF396 ZNF469 ZNF474 ZNF488 ZNF621 ZNF639 ZNF644 ZNF648 ZNF658 ZNF678 ZNF688 ZNF706 ZNF710 ZNF770 ZNF79 ZNRF4 ZP4 ZSWIM2
